Paper: PMC3319548
Gene lists read by software from the paper's tables and supplementary files (Rummagene). Names were converted to human gene symbols, whatever the organism studied; row order is not kept.

Column: pone.0033744.s001.xlsx-protein_pairs-Pairs
Caption: from Chen and Yuan [8] to be significant. The results can be found in **Supplement S1**  Results discussed in Functional coherency of protein functional modules and Functional coherency of protein pairs sections.(XLSX)  Click here for additional data file
Genes (44): CDC5L, CHMP6, CLC, CWC22, DCLRE1A, DIS3, EXOSC1, EXOSC4, EXOSC5, EXOSC9, GATB, LSM7, LSM8, MED10, MED18, MED20, MED21, MED6, MED7, NOP14, NOP2, PAICS, POLR2C, POLR2D, POLR2E, POLR3D, POLR3K, POP5, POP7, PRPF31, PWP2, RPS20, SF3A1, SF3B3, SNRPD2, SNRPD3, TAF1, TAF5, TAF6, TAF8, TAF9, TRMT61A, VCP, WDR82
